Gene lists read by software from the paper's tables and supplementary files (Rummagene). Names were converted to human gene symbols, whatever the organism studied; row order is not kept.

Genes (19): SOX10, GFRA3, EGFL8, STMN1, CADM4, MATN2, CNP, PMP22, S100B, NRN1, MPZ, CRYAB, PRX, GFAP, PLP1, LAMC1, SEMA3B, CD82, ALDOC
Column: 40478_2024_1821_MOESM1_ESM.xlsx-Sheet2-Schwann_Cells

Genes (19): ID3, NRP2, ADGRF5, CD34, FHL2, FLT1, VCAM1, CD93, MCAM, PLVAP, APLN, KDR, ICAM1, CLDN5, VWF, PECAM1, EGFL7, CDH5, ELK3
Column: 40478_2024_1821_MOESM1_ESM.xlsx-Sheet2-Endothelial_Cells

Genes (20): EPCAM, ICAM1, CDKL1, CD24, P2RX7, MUC16, MUC1, CD2, NRP2, CLDN1, KRT14, TP53, GPA33, DKK3, HBEGF, BMI1, ITGB4, IL1R1, CDKN2A, SFRP5
Column: 40478_2024_1821_MOESM1_ESM.xlsx-Sheet2-Epithelial_Cells

Genes (20): COL6A2, COL1A1, HIF1A, POSTN, FGR, KLF2, FAP, ADAMTS5, COL5A1, FBN1, CELA1, VTN, COL15A1, EFEMP1, CCR2, CD248, ASPN, IGFBP6, PDGFRA, MFAP5
Column: 40478_2024_1821_MOESM1_ESM.xlsx-Sheet2-Fibroblasts

Genes (19): INPP4B, PECAM1, ANGPT2, ZIC1, HEYL, VTN, HIGD1B, DES, ACTA2, MYO1B, MFGE8, MCAM, ANGPT1, CSPG4, POSTN, RGS5, PDGFRB, COLEC11, DLK1
Column: 40478_2024_1821_MOESM1_ESM.xlsx-Sheet2-Pericytes

Genes (38): ENPP3, C3AR1, TPH1, CRH, CXCL16, CD274, NAAA, CPM, SLC29A1, CHIT1, TREM2, CMA1, TPSAB1, CD68, IL2RA, LILRA5, CCR3, HPGDS, TPSB2, CXCR2, HDC, JAML, PARP14, KIT, SLCO2B1, HSD11B1, TGFBR1, FGL2, SCIMP, RAB7B, IL17A, LTC4S, FCER2, RBPJ, MS4A2, TYROBP, SLAMF9, EGLN3
Column: 40478_2024_1821_MOESM1_ESM.xlsx-Sheet2-Myeloid

Genes (13): TFAP2A, SFN, PKP3, LAMA5, KRT1, TRIM29, KRT15, KRT10, KRT5, KRT14, DMKN, DSC3, PKP1
Column: 40478_2024_1821_MOESM1_ESM.xlsx-Sheet2-Keratinocytes

Genes (11): FERMT1, CDH1, KRT1, KRT5, KRT15, SLC25A48, TP63, KRT14, KRT2, ITPR2, SFN
Column: 40478_2024_1821_MOESM1_ESM.xlsx-Sheet2-Epithelial_cells

Genes (10): DCT, PMEL, MITF, PAX3, TFAP2A, TYRP1, TYR, TRPM1, MLANA, GPNMB
Column: 40478_2024_1821_MOESM1_ESM.xlsx-Sheet2-Melanocytes

Paper: PMC11191180
